Paper: PMC10103701
Gene lists read by software from the paper's tables and supplementary files (Rummagene). Names were converted to human gene symbols, whatever the organism studied; row order is not kept.

Column: peerj-11-15125-s002.doc-0-Glomeruli_in_IgAN_18_complement_proteins
Caption: regulatory proteins that have not been identified in the microdissected glomeruli of IgAN patients (**Table S2**)  Differential complements between glomeruli and urine of IgAN patients  Click here for additional data file
Genes (15): CFHR4 C8A SERPING1 CFH C8G C8B CFHR2 C3 C5 C9 CFB C2 C7 C6 C4A

Column: peerj-11-15125-s002.doc-0-Urine_in_IgAN_27_complement_proteins
Genes (21): C3 MBL2 CFD C5 CFB CFHR4 C7 C2 MASP2 C8G CD55 CFHR2 CFH SERPING1 C4A CFI MASP1 C6 C9 C8A C8B
